Paper: PMC3992278
Source: Rummagene, which extracts columns of genes from supplementary tables. Genes are given as human symbols even where the study used another organism, and not in the table's order.

Column: v1.xml-Table_1-Gene
Genes (10): APOE, CLU, CR1, GAB2, GRIN2B, HFE, MTHFR, PICALM, TOMM40, TREM2
